Paper: PMC10202694
Source: Rummagene, which extracts columns of genes from supplementary tables. Genes are given as human symbols even where the study used another organism, and not in the table's order.

Column: mmc3.csv--PTN
Caption: developed a proliferation scoring system by computationally aggregating the expression level of proliferation-associated genes (**Data S2**)  Data S2. List of genes ranked by proliferation score
Genes (61): ANAPC11 APC ARL8B ARPP19 CALM1 CALM3 CCND1 CCND2 CDK14 CDK4 CDK6 CETN2 CHMP2B CHMP4B CIB1 CKAP2 CKS1B CKS2 DYNLT1 FGF1 FGF2 FGFR2 FZD7 GNAI1 GNAI2 HOXB4 MAPRE1 MDK MYH9 NEK6 NOTCH1 NR3C1 PAX6 PDGFA PLEC POU3F2 POU3F3 PPP1R1C PTCH1 PTTG1 RAB10 RAB11A RACK1 REEP3 RHOA RHOB RHOC SFRP2 SH3GLB1 SNX9 SOX5 TACC1 TGFB2 TRIOBP TUBA1A VEGFA VEGFB WASL WNT7A WWTR1 ZFP36L2

Column: mmc2.csv--GNRH1
Caption: expression of genes associated with cell motility and migration by Gene Ontology (GO) classification (**Data S1**)  Data S1. List of genes ranked by migration score
Genes (1255): AAMP ABCC1 ABCC8 ABHD2 ABHD6 ABI2 ABI3 ABL1 ACAP3 ACE ACKR2 ACKR3 ACKR4 ACTA2 ACTG1 ACTN4 ACVR1 ACVR1B ACVR1C ACVRL1 ADA ADAM10 ADAM15 ADAM17 ADAM8 ADAM9 ADAMTS1 ADAMTS12 ADAMTS9 ADARB1 ADD2 ADGRA2 ADGRB1 ADGRE2 ADGRG1 ADGRG3 ADGRL3 ADIPOR1 ADORA1 ADRA2A AFDN AGER AGO2 AGT AGTR1 AIMP1 AIRE AJUBA AKAP12 AKIRIN1 AKT1 AKT2 AKT3 ALKBH1 ALOX15B ALOX5 ALX1 AMOT AMOTL1 AMOTL2 ANG ANGPT1 ANGPT2 ANGPT4 ANKS1A ANLN ANO6 ANXA1 ANXA3 ANXA6 APC APC2 APCDD1 APEX1 APOA1 APOD APOE APP APPL1 APPL2 ARC ARF4 ARF6 ARHGAP24 ARHGAP35 ARHGAP4 ARHGDIB ARHGEF16 ARHGEF2 ARHGEF39 ARHGEF5 ARHGEF7 ARID2 ARID5B ARL13B ARPC5 ARPC5L ARPIN ARRB2 ARSB ARTN ARX ASAP3 ASCL1 ASPM ASTN1 ASTN2 ATM ATOH8 ATP1B2 ATP2B4 ATP5F1A ATP5F1B ATP7A ATP8A1 ATRN ATRNL1 AUTS2 AVL9 AXL AZU1 B4GALT1 BAG4 BAMBI BARHL2 BAX BBS4 BCAR1 BCAS3 BCL11B BCL2 BCR BEX4 BIN3 BMP2 BMP4 BMP5 BMP7 BMPER BMPR1A BMPR2 BRAT1 BSG BST1 BST2 BTG1 C1QBP C5 C5AR1 C5AR2 CALCA CALR CAMK1D CAMK2A CAMK2B CAMSAP3 CAP1 CAPN7 CARD10 CARMIL1 CARMIL2 CARMIL3 CASS4 CAV1 CBLL1 CCAR1 CCBE1 CCDC141 CCDC88A CCK CCL14 CCL18 CCL2 CCL20 CCL25 CCL26 CCL27 CCL3L1 CCL5 CCL7 CCR1 CCR10 CCR4 CCR6 CCR7 CD151 CD200 CD200R1 CD24 CD248 CD274 CD2AP CD300A CD34 CD40 CD44 CD47 CD63 CD74 CD81 CD9 CD99 CD99L2 CDC42 CDC42BPA CDC42BPB CDH1 CDH13 CDH2 CDH5 CDK1 CDK5 CDK5R1 CDK5R2 CDKL5 CEACAM1 CELSR1 CELSR2 CEMIP CEND1 CENPV CEP85L CER1 CERS2 CH25H CHGA CHL1 CHRD CHST2 CIB1 CITED2 CKLF CLASP1 CLASP2 CLDN1 CLDN19 CLDN3 CLDN4 CLDN5 CLEC14A CLIC4 CLN3 CNN2 CNOT6 CNR2 CNTN2 COL1A1 COL3A1 COL5A1 CORO1A CORO1B CORO1C CORO6 CPNE3 CRB2 CREB3 CRK CRKL CRTAM CSDE1 CSF1 CSF3R CSNK2B CSPG4 CTHRC1 CTNNA1 CTNNA2 CTNNA3 CTNNB1 CTSH CTTN CUL3 CX3CL1 CX3CR1 CXADR CXCL1 CXCL10 CXCL11 CXCL12 CXCL13 CXCL14 CXCL16 CXCL17 CXCL2 CXCL3 CXCL5 CXCL6 CXCL8 CXCR4 CXCR5 CYGB CYP19A1 CYP1B1 CYP7B1 DAAM2 DAB1 DAB2 DAB2IP DACH1 DAG1 DAPK2 DAPK3 DCC DCDC2 DCHS1 DCLK1 DCN DCX DDIT4 DDR1 DDR2 DDRGK1 DDT DEPDC1B DGKZ DIAPH1 DISC1 DIXDC1 DLC1 DLG5 DLL4 DMTN DNAAF4 DNAJA4 DNER DNM1L DOCK1 DOCK10 DOCK2 DOCK4 DOCK5 DOCK7 DOCK8 DPP4 DPYSL3 DRD1 DRD2 DRD4 DRGX DUSP1 DUSP10 DUSP22 DUSP3 ECM1 EDN1 EDN2 EDN3 EDNRA EDNRB EFHC1 EFNA1 EFNB1 EFNB2 EFS EGF EGFR EGR3 ELANE ELMO1 ELMO2 ELP3 ELP5 ELP6 EMC10 EMILIN1 EMILIN2 EMP2 EMX2 ENG ENPEP ENPP2 EPB41L4B EPB41L5 EPHA1 EPHA2 EPHA3 EPHA4 EPHA8 EPHB1 EPHB2 EPHB3 EPHB4 EPPK1 EPS8 ERBB4 ETS1 EVL EXT1 F10 F11R F2R F2RL1 F3 F7 FADD FAM107A FAM110C FAM89B FAP FAT1 FBXO31 FBXO45 FBXO5 FBXW7 FCER1G FER FERMT1 FERMT2 FERMT3 FEZF1 FEZF2 FGF1 FGF10 FGF13 FGF17 FGF18 FGF19 FGF2 FGF20 FGF22 FGF23 FGF3 FGF5 FGF7 FGF8 FGF9 FGFR1 FGFR4 FLCN FLNA FLRT2 FLRT3 FLT1 FLT4 FMNL1 FMNL2 FMNL3 FN1 FOLR1 FOXB1 FOXC1 FOXC2 FOXF1 FOXG1 FOXJ1 FOXO3 FOXO4 FOXP1 FRMD5 FSCN1 FSCN2 FSCN3 FSTL1 FUT1 FUT3 FUT4 FUT7 FUT8 FUT9 FUZ FYN FZD3 FZD4 GAB1 GADD45A GAS6 GATA2 GBA1 GBF1 GBX2 GCNT1 GCNT2 GDF6 GDNF GFRA1 GIPC1 GJA1 GLI3 GLIPR2 GLUL GNA12 GNA13 GNAI2 GOLPH3 GPC1 GPC2 GPC3 GPC4 GPC5 GPC6 GPER1 GPI GPLD1 GPM6A GPNMB GPR173 GPR183 GPSM3 GRB10 GRB7 GREM1 GRN GTPBP4 HACE1 HAND2 HAS1 HAS2 HBEGF HCK HDAC5 HDAC6 HDAC7 HDAC9 HES1 HEXB HGF HIF1A HMGB1 HMGB2 HMOX1 HOXA5 HOXA7 HOXB9 HRAS HRH1 HSD3B7 HSPA5 HSPB1 HTR2B HYAL1 HYAL2 ICAM1 ID1 IFITM1 IGF1 IGF1R IGFBP3 IGFBP5 IGFBP6 IGSF10 IL10 IL12A IL16 IL17RA IL1A IL1B IL1R1 IL23A IL27RA IL34 IL6 IL6R ILK INSM1 INSR IQGAP1 IQSEC1 IRAK4 IRS2 ISL1 ITGA1 ITGA11 ITGA2 ITGA3 ITGA4 ITGA5 ITGA6 ITGA7 ITGA9 ITGAL ITGAV ITGB1 ITGB1BP1 ITGB3 ITGB4 ITGB5 ITGB7 ITGB8 ITGBL1 JAG1 JAGN1 JAK2 JAM2 JAM3 JCAD JUN JUP KANK1 KANK2 KCTD13 KDR KIAA0319 KIF14 KIF20B KIF2A KIRREL3 KIT KITLG KLF4 KNSTRN KRIT1 L1CAM LAMA1 LAMA2 LAMA3 LAMA4 LAMA5 LAMB1 LAMB2 LAMB3 LAMB4 LAMC1 LAMC2 LAMC3 LAMTOR2 LCK LCP1 LDB1 LDB2 LDLRAD4 LEF1 LGALS12 LGALS3 LGALS8 LGALS9 LGMN LGR6 LHX1 LHX6 LIMA1 LIMCH1 LIMD1 LMNA LMO4 LOX LOXL2 LPAR1 LPXN LRCH1 LRIG2 LRP1 LRP12 LRP5 LRP8 LRRK2 LTB4R2 LYN LYST MACF1 MADCAM1 MAGI2 MAP1B MAP2K3 MAP2K5 MAP3K3 MAP4K4 MAPK1 MAPK15 MAPK3 MAPRE1 MAPRE2 MARK1 MARK2 MARVELD3 MAZ MBOAT7 MCAM MCC MCOLN2 MCTP1 MCU MDGA1 MDK MECP2 MEF2C MEGF10 MEGF8 MEGF9 MEOX2 MERTK MESP1 MET MGAT3 MGAT5 MIA3 MIEN1 MIF MIIP MINK1 MITF MIXL1 MMP14 MMP2 MMP28 MMP7 MMP9 MMRN2 MNMIP1 MOSPD2 MPP1 MSMP MSN MST1R MSTN MSX2 MTA2 MTOR MTUS1 MYADM MYC MYD88 MYH9 MYLK MYO18A MYO1C MYO1G MYOC MYOCD MYSM1 NANOS1 NAV1 NAV3 NBL1 NCK1 NCK2 NCKAP1 NDE1 NDEL1 NDN NDNF NDRG4 NEDD9 NEO1 NET1 NEUROD4 NEXMIF NEXN NF1 NF2 NFATC2 NFE2L2 NGFR NHERF1 NHLH2 NINJ1 NIPBL NISCH NKX2-1 NKX6-1 NLRP12 NOD2 NODAL NOG NOS3 NOTCH1 NR2E1 NR2F2 NR4A1 NR4A2 NR4A3 NRCAM NRG1 NRG3 NRP1 NRP2 NRTN NSMF NTF3 NTN1 NTN4 NTNG1 NTNG2 NTRK2 NTRK3 NUMB NUP85 NUS1 OGDH ONECUT1 ONECUT2 OPHN1 OSBPL8 OSGIN1 OXSR1 P2RX4 P2RY1 P2RY6 PADI2 PAFAH1B1 PAK1 PAK3 PAK4 PAK5 PALLD PARD6B PARP9 PARVA PATZ1 PAX6 PAXIP1 PBXIP1 PCM1 PDCD10 PDCD6 PDE4B PDGFA PDGFB PDGFC PDGFD PDGFRA PDGFRB PDLIM1 PDPK1 PDPN PEAK1 PELO PEX13 PEX5 PEX7 PFN1 PFN2 PGF PHACTR1 PHACTR4 PHB2 PHLDA2 PHLDB2 PIK3C2A PIK3C2B PIK3CA PIK3CB PIK3CD PIK3R1 PIK3R3 PIKFYVE PIP5K1A PIP5K1C PIP5KL1 PITX2 PKN1 PKN2 PKN3 PLA2G1B PLA2G7 PLAA PLAT PLAU PLCB1 PLCG1 PLCG2 PLEC PLEKHG3 PLEKHG5 PLEKHO1 PLG PLK2 PLP1 PLXNA1 PLXNA2 PLXNA3 PLXNA4 PLXNB1 PLXNB2 PLXNB3 PLXNC1 PLXND1 PML PODN PODXL PODXL2 POFUT3 POMGNT2 POMK POPDC1 POU3F2 POU3F3 POU4F1 PPARD PPARG PPIA PPIB PPM1F PPP1R9B PPP3CA PRAG1 PRCP PREX1 PRKCA PRKCD PRKCE PRKCI PRKCQ PRKCZ PRKD1 PRKD2 PRKG1 PRKX PROX1 PRPF40A PRR5L PRSS3 PRSS56 PRTN3 PSEN1 PSTPIP2 PTAFR PTEN PTGER4 PTGS2 PTK2 PTK2B PTK6 PTK7 PTN PTP4A1 PTP4A3 PTPN11 PTPN23 PTPRC PTPRF PTPRG PTPRJ PTPRK PTPRM PTPRO PTPRR PTPRT PTPRU PXN PYCARD RAB11A RAB13 RAB1A RAB25 RABGEF1 RAC1 RACK1 RADIL RAP2A RAP2B RAP2C RAPGEF2 RARRES2 RASGEF1A RBFOX2 RCC2 RDX RECK RELN RERE RET RFFL RGCC RHBDF1 RHOA RHOB RHOBTB3 RHOC RHOD RHOF RHOG RHOH RHOJ RHOQ RHOU RHOV RIC8A RIGI RIN2 RIN3 RIPOR1 RIPOR2 RND1 RND2 RND3 RNF20 RNF41 ROBO1 ROBO4 ROCK1 ROCK2 ROR2 RPS19 RPS6KB1 RRAS RRAS2 RREB1 RTN4 RUFY3 S100A11 S100A14 S100A2 S1PR1 S1PR2 SACK1D SACK1H SASH1 SATB2 SBDS SCAI SCARB1 SCG2 SCRIB SCRT1 SCRT2 SCYL3 SDC1 SDC2 SDC3 SDC4 SDCBP SDCCAG8 SELENOK SELL SELPLG SEMA3A SEMA3B SEMA3C SEMA3D SEMA3E SEMA3F SEMA3G SEMA4A SEMA4B SEMA4C SEMA4D SEMA4F SEMA4G SEMA5A SEMA5B SEMA6A SEMA6B SEMA6C SEMA6D SEMA7A SERPINE1 SERPINE2 SERPINF1 SETD2 SFRP1 SFRP2 SFTPD SGK1 SGK3 SGPL1 SH3BP1 SH3KBP1 SH3RF1 SH3RF2 SHH SHROOM2 SHTN1 SINHCAF SIRPA SIRT1 SIX1 SIX2 SIX3 SIX4 SLC12A2 SLC8A1 SLC8B1 SLC9A1 SLIT2 SLK SMAD3 SMAD7 SMIM22 SMO SMOC2 SMPD3 SMURF2 SNAI1 SNAI2 SOD2 SORL1 SOS1 SOX1 SOX10 SOX18 SOX8 SOX9 SP1 SP100 SPAG9 SPARC SPATA13 SPDL1 SPEF1 SPHK1 SPI1 SPN SPNS2 SPOCK1 SPRED1 SPRY2 SRC SRCIN1 SRF SRGAP1 SRGAP2 SRGAP2B SRGAP2C SRGAP3 SRP54 SRPX2 SST ST3GAL4 STARD13 STAT3 STAT5A STAT5B STC1 STK10 STK24 STK26 STK39 STK4 STRIP2 STX4 SULF1 SUN1 SUN2 SVBP SWAP70 SYDE1 SYDE2 SYK SYNE2 SYNJ2BP TACR1 TACSTD2 TAOK2 TBCCD1 TBX1 TBX20 TBX5 TBXA2R TCAF1 TCAF2 TESK1 TGFB1 TGFB2 TGFBR1 TGFBR2 TGFBR3 TGFBR3L THBS1 THBS4 THY1 TIAM1 TIE1 TIMP1 TIRAP TJP1 TLR4 TMEFF2 TMEM102 TMEM18 TMEM201 TMSB10 TMSB15A TMSB15B TMSB4X TNFAIP1 TNFAIP3 TNFAIP6 TNFRSF11A TNFRSF14 TNFRSF18 TNFSF11 TNFSF12 TNFSF14 TNN TNR TNS1 TOP2B TOR1A TP53INP1 TPBG TPM1 TRADD TRIB1 TRIM32 TRIM46 TRIM55 TRIP6 TRPM4 TRPV4 TSPAN11 TSPO TTBK2 TUBB2A TUBB2B TUBGCP2 TWIST1 TWIST2 TYRO3 ULK4 UMODL1 UNC5C UNC5D UNK USH2A USP33 USP45 USP9X VANGL2 VASH1 VAV2 VAV3 VAX1 VCAM1 VCL VEGFA VEGFB VEGFC VEGFD VIL1 VSIR VSTM4 VTN WASF2 WASHC1 WASL WDPCP WDR1 WDR62 WNK1 WNT11 WNT4 WNT5A WNT5B WNT7A WWC1 WWC2 WWC3 XBP1 XCL1 YES1 YTHDF3 YWHAE ZAP70 ZC3H12A ZEB2 ZFAND5 ZMIZ1 ZMYND8 ZNF268 ZNF304 ZNF580 ZNF609 ZNF703 ZP3 ZRANB1
